Paper: PMC3547662
Source: Rummagene, which extracts columns of genes from supplementary tables. Genes are given as human symbols even where the study used another organism, and not in the table's order.

Column: pcbi.1002833.s014.xls-CENSUS-Symbol
Caption: (from the Sanger Cancer Gene Census, http://www.sanger.ac.uk/genetics/CGP/Census/, accessed Feb. 2012) into 857 UniProt IDs (**Table S1**)  Lists of genes used for the analysis. (XLS)  Click here for additional data file
Genes (454): ABI1 ABL1 ABL2 ACKR3 ACSL3 ACSL6 AFDN AFF1 AFF3 AKAP9 AKT1 AKT2 ALDH2 ALK AMER1 APC ARHGAP26 ARHGEF12 ARID1A ARID2 ARNT ASPSCR1 ASXL1 ATF1 ATIC ATM ATRX BAP1 BCL10 BCL11A BCL11B BCL2 BCL3 BCL6 BCL7A BCL9 BCOR BCR BIRC3 BLM BMPR1A BRAF BRCA1 BRCA2 BRD3 BRD4 BRIP1 BTG1 BUB1B CANT1 CARD11 CARS1 CBFA2T3 CBFB CBL CBLB CBLC CCDC6 CCNB1IP1 CCND1 CCND2 CCND3 CCNE1 CCNL1 CD274 CD74 CD79A CD79B CDC73 CDH1 CDH11 CDK12 CDK4 CDK6 CDKN2C CDX2 CEBPA CEP43 CHCHD7 CHEK2 CHIC2 CHN1 CIC CIITA CLP1 CLTC CLTCL1 CNBP COL1A1 COX6C CREB1 CREB3L1 CREB3L2 CREBBP CRLF2 CRTC1 CRTC3 CTNNB1 CYLD DAXX DDB2 DDIT3 DDX10 DDX5 DDX6 DEK DICER1 DNMT3A DUX4 EBF1 EGFR EIF4A2 ELF4 ELK4 ELL ELN EML4 EP300 EPS15 ERBB2 ERC1 ERCC2 ERCC3 ERCC4 ERCC5 ETV1 ETV4 ETV5 ETV6 EWSR1 EXT1 EXT2 EZH2 FANCA FANCC FANCD2 FANCE FANCF FANCG FAS FBXO11 FBXW7 FCGR2B FCRL4 FEV FGFR1 FGFR2 FGFR3 FH FHIT FIP1L1 FLI1 FLT3 FNBP1 FOXL2 FOXO1 FOXO3 FOXO4 FOXP1 FSTL3 FUBP1 FUS GAS7 GATA1 GATA2 GATA3 GMPS GNA11 GNAQ GNAS GOLGA5 GOPC GPC3 GPHN H4C9 HERPUD1 HEY1 HIP1 HLF HMGA1 HMGA2 HNF1A HNRNPA2B1 HOOK3 HOXA11 HOXA13 HOXA9 HOXC11 HOXC13 HOXD11 HOXD13 HRAS HSP90AA1 HSP90AB1 IDH1 IDH2 IGK IGL IKZF1 IL2 IL21R IL6ST IL7R IRF4 ITK JAK1 JAK2 JAK3 JAZF1 JUN KAT6A KAT6B KDM5A KDM5C KDM6A KDR KDSR KIAA1549 KIT KLF6 KLK2 KMT2A KMT2C KNL1 KRAS KTN1 LASP1 LCK LCP1 LHFPL6 LIFR LMO1 LMO2 LPP LYL1 MAF MAFB MALT1 MAML2 MAP2K4 MDM2 MDM4 MECOM MED12 MEN1 MET MITF MLF1 MLH1 MLLT1 MLLT10 MLLT11 MLLT3 MLLT6 MN1 MNX1 MPL MRTFA MSH2 MSH6 MSI2 MSN MTCP1 MUC1 MUTYH MYB MYC MYCL MYCN MYD88 MYH11 MYH9 NACA NCOA1 NCOA2 NCOA4 NDRG1 NF1 NF2 NFE2L2 NFIB NFKB2 NIN NKX2-1 NONO NOTCH1 NOTCH2 NPM1 NR4A3 NRAS NSD1 NSD2 NSD3 NTRK1 NTRK3 NUMA1 NUP214 NUP98 NUTM1 NUTM2A NUTM2B OLIG2 OMD P2RY8 PAFAH1B2 PALB2 PATZ1 PAX3 PAX5 PAX7 PAX8 PBRM1 PBX1 PCM1 PCSK7 PDCD1LG2 PDE4DIP PDGFB PDGFRA PDGFRB PER1 PHOX2B PICALM PIK3CA PIK3R1 PIM1 PLAG1 PML PMS1 PMS2 POU2AF1 POU5F1 PPARG PPP2R1A PRCC PRDM1 PRDM16 PRF1 PRKAR1A PRRX1 PSIP1 PTCH1 PTEN PTPN11 RABEP1 RAD51B RAF1 RALGDS RANBP17 RAP1GDS1 RARA RB1 RBM15 RECQL4 REL RET RHOH RMI2 RNF213 ROS1 RPL22 RPN1 RUNX1 RUNX1T1 SBDS SDHAF2 SDHB SDHC SDHD SEPTIN5 SEPTIN6 SET SETD2 SF3B1 SFPQ SH3GL1 SLC45A3 SMAD4 SMARCA4 SMARCB1 SMO SNX29 SOCS1 SOX2 SPECC1 SRGAP3 SRSF2 SRSF3 SS18 SS18L1 SSX1 SSX2 SSX4 STK11 SUFU SUZ12 SYK TAF15 TAL1 TAL2 TCEA1 TCF12 TCF3 TCF7L2 TCL1A TENT5C TET1 TET2 TFE3 TFEB TFG TFPT TFRC THRAP3 TLX1 TLX3 TMPRSS2 TNFAIP3 TNFRSF14 TNFRSF17 TOP1 TP53 TPM3 TPM4 TPR TRA TRB TRD TRIM24 TRIM27 TRIM33 TRIP11 TSC1 TSC2 TSHR TTL U2AF1 USP6 VHL VTI1A WAS WIF1 WRN WT1 XPA XPC XPO1 YWHAE ZBTB16 ZMYM2 ZNF331 ZNF384 ZNF521 ZRSR2

Column: pcbi.1002833.s014.xls-AGING-Human_homologue_s
Genes (65): ADCY5 ARHGAP1 ATM ATR BAX BMAL1 BRCA1 BUB1B BUB3 CASP2 CAV1 CDKN1A CEBPA CEBPB CHEK2 COQ7 EFEMP1 ERCC2 ERCC4 FGF23 FOXM1 GH1 GHR GHRHR GPX4 HELLS HTR1B IGF1 IGF1R INSR IRS1 IRS2 KL LMNA MCM2 MGAT5 MSH2 MSRA NEIL1 NOS3 PAPPA PAWR PCK1 PLAU POLG POU1F1 PPM1D PRDX1 PROP1 RAE1 SHC1 SIRT6 SLC25A4 STUB1 SURF1 TERF2 TERT TOP3B TP53 TP63 TXN UCP2 XRCC5 XRCC6 ZMPSTE24
